Source: Rummagene, which extracts columns of genes from supplementary tables. Genes are given as human symbols even where the study used another organism, and not in the table's order.

Genes (9): A2M, CD14, FOS, HMOX1, MYC, NCF1, SELP, SERPINE1, SOCS3
Column: main.nxml--Gene
Caption: analysis to identify the biological functions that were most significant to the uploaded datasets (**Table 1**)  The most representative up-regulated genes involved in liver injuryHMOX1FOSMYCCD14Mt1NCF1SELPSERPINE1SOCS3A2M

Paper: PMC4664735
